Paper: PMC7167899
Source: Rummagene, which extracts columns of genes from supplementary tables. Genes are given as human symbols even where the study used another organism, and not in the table's order.

Column: PMIC-11-4477.nxml--Gene_symbol
Genes (21): GNB2, GNAI3, CORO1B, ITGB4, STOM, FAM234A, KIF5B, EPB41L2, PDAP1, GULP1, STC2, SLC38A2, FTH1, FZD6, AP2B1, AKAP12, GNAI1, PRDX6, ERBIN, ADGRG1, TBC1D10B
